Source: Rummagene, which extracts columns of genes from supplementary tables. Genes are given as human symbols even where the study used another organism, and not in the table's order.

Genes (7): AURKB, KIF4A, MELK, NEK2, NUSAP1, PRC1, TOP2A
Column: JCMM-21-1329-s005.docx-0-Supplementary_Table_1_The_sequences_of_primers_for_real_time_RT-PCR
Caption: Table S1 qRT‐PCR primers  Click here for additional data file

Paper: PMC5487922
